Paper: PMC10546663 (part 3 of 8)
Gene lists read by software from the paper's tables and supplementary files (Rummagene). Names were converted to human gene symbols, whatever the organism studied; row order is not kept.

Column: 13058_2023_1705_MOESM7_ESM.xlsx-Table_S6-3-Unnamed_32
Genes (1073): AP5S1 RB1CC1 SP3 ITPKC SMG8 RPTOR INPP5F TRUB1 PIKFYVE CYTIP ADCK1 LNX2 NFE2L1 SH3BP4 RB1 PJA2 PGAP3 GPATCH8 AGAP1 ROBO1 MFN1 C2orf72 ARAP2 ZBTB41 BMPR1A PPP2R2A STK40 EPM2AIP1 IFT80 TBK1 SUCLA2 KDM5A TNKS USP33 SERINC1 FANCE MAML1 HERPUD2 CUX1 ERGIC1 ANKRD27 EFCAB14 DNAJB12 TOR1AIP1 KDM3B RASA1 RAB8A XPO1 TAF5L UBE3C ACOX1 DNAJA3 PIGG MANBA CCND3 GOLGA4 RSPRY1 PCGF5 THRAP3 SLC44A2 PPIL4 LRIG2 DDX46 ARHGEF10L SS18 ZSCAN16 TMEM229B ARHGAP5 IARS2 ATXN7 EPG5 SLC25A44 CANX CRKL SH3RF1 ELF1 LMLN KATNIP DNAJB4 KRABD2 FRYL USP32 CHD6 MCM9 SIN3A KLHL18 HLCS AFF1 GTF3C4 BTBD7 CLPX ZHX1 TMEM39A ZC3H6 AP1AR MYO18A TMEM43 TOM1L2 EIF2AK3 HIPK3 FBXO31 NUP214 MAP3K4 SECISBP2L ANAPC1 TECPR2 TAPT1 L3MBTL2 UFL1 NDST1 DEF8 TENM4 KIFBP MAML3 SUPT6H PHF3 ITSN2 UBR1 REL SLC10A7 TRIM44 LYN MYO5A SLC30A1 ADCY9 ATXN1L B3GLCT PFKFB2 ATF7IP VPS8 FAM76A MXD4 PDXDC1 NEMF FBXL18 NRIP1 FAM8A1 CAPN7 OTUD4 UHRF2 TLR3 SLTM ZFYVE28 RFC1 PYROXD1 MIER3 SEMA3F MIDEAS SOS2 CKAP5 FSD1L ARL5B PDE12 PPP6R3 LMBRD1 UGGT1 KMT5B CERS2 PAPOLA TLK1 PPP3CB FAM91A1 CTNND1 VCPIP1 GRPEL2 SMC5 MON1B VPS53 TBC1D22B ZNF217 MTMR9 MIB1 EVC TBL1XR1 STXBP1 MOSMO KPNA5 TMEM184B TMEM184C MON2 SEC23B CDK12 LRRCC1 CDC37L1 RSF1 PSMD11 RAB43 ZNF319 TOPBP1 LRATD2 GALNT1 ZCCHC3 DSC2 CPEB4 KLHL29 BRWD3 RIMOC1 CTDSP2 GTF3C3 SUFU DERL1 BRD2 DYNC1LI2 BDP1 TMF1 CDKL2 TRIM33 SLC30A4 ELOVL6 SENP1 ERICH5 PPP1R21 HBS1L SMARCA5 MFSD6 APOL6 SPIRE1 SEC24B PCM1 ARID4A HMGCR FEM1B CEP350 SENP2 PCDHB4 INTS6 SLC25A24 ERN1 RMND5A CSRNP1 FAM3C NAB1 SMIM14 ACACA RELCH ZNF316 NCOR2 XPNPEP3 KCNK6 STAG1 IBTK OGA PAFAH1B1 RABGAP1 FAM193A FGFR1OP2 ASCC3 SYT7 UBQLN4 DOCK1 NBEA TASOR TOP2B CDKL4 RPS6KA3 USP47 PEAK1 FADD CDC27 ZSCAN23 TMEM47 FNDC3A SERINC3 TBC1D32 IRAK2 NBAS HIPK1 MAP4K5 WASL NFE2L2 HTATSF1 HIVEP3 APPL1 TMCC1 YTHDC2 TRIL SGMS2 TAF1B TTLL5 SENP7 TADA2B SCYL2 SLC30A9 ARK2N RCOR3 ZNF699 BICD2 PPM1B PLEKHA3 ALMS1 TUBGCP3 NBR1 GPHN RNF24 HPS1 SORT1 AP2B1 DPY19L4 MAP3K11 DDX60 TXNDC15 PPFIA1 QSER1 CASD1 THAP11 ATAD2B FCHSD1 TTC19 SKIC3 RAB5B CREB1 ZNF646 B4GAT1 ACADL SLC35F5 RPRD1B KIF13A RAB2A APP SUZ12 PPP4R2 SNRK BMP2K NDFIP2 BOD1L1 ZNF689 PIK3R4 STXBP3 SP4 ANKLE2 VPS37A SMAD3 LONRF3 PPM1A ARID5B ZNF862 OSBPL8 ZNF37A PARD3B DYNLT3 TM9SF3 EEF2K ATG2B C1orf74 RPRD2 ZFAND4 ABHD2 RGS9 KRIT1 SPPL2B RBM26 AKTIP SLC33A1 PPM1K CELF1 BRAP ABCA2 LMAN2L PTPRA LAMP1 ASH1L LAMB2 TRPC4AP USP37 MATCAP2 NHLRC2 ZNF830 UTRN CHM WWC2 ZDHHC17 ATP8B1 JOSD1 RHOT1 GORASP2 PDS5A KAT6A TOR1AIP2 CDK13 PIGL PRKCE TMEM168 NUP153 RAB3GAP2 ATRN CDC42BPB MANEA XRN1 BRWD1 PISD CDCP1 RNF44 TPR LRRC57 KDM6A POFUT1 TMEM164 EIF2AK4 ARID2 HECTD4 LATS1 TMEM41B TEX2 CKAP2 ITCH BTRC TSPYL4 ANKRD12 CFAP46 PCDHB2 PIK3CA ZNF687 ZNF148 TIRAP CPEB3 PHF2 SPTLC1 NT5DC3 UBR5 PRPF4 CCDC47 SLC9A6 JMJD1C NUP98 IQSEC1 PLEKHA1 ZBTB11 USP53 POLR3A ZSCAN12 DEPDC5 NUMA1 LSM14A MAGT1 PIP5K1C GARRE1 SIK3 SETX NUP58 PALS1 RBSN MEIS1 ASB13 PI4KB RNF145 HMG20A AP1G1 CUL4A ZBTB38 MED1 HBP1 MARK3 MIDN TMEM68 MED12L PPP2R5E EEA1 KIAA0232 KIAA1671 RNF38 DNAJC13 LRBA STK38L PHC3 PREPL PBRM1 UCHL5 CPD TSPYL1 INTU SCAMP1 GNPTAB STAM2 ATG10 SMC1A CARD6 CFAP418 ACAD11 WDFY3 AHCYL1 THNSL1 ADAR R3HDM2 AR PAN3 FOXN2 NEDD1 SMURF1 SLC17A5 LIMK2 TMEM94 TMEM65 GOLGA1 MTPN DYNC1H1 PIAS1 PEX2 TNRC6C TANC2 KIFAP3 LCA5 BSDC1 TSHZ1 IFT54 CBLL1 ACTN4 HSPA13 ARHGAP35 DENND4C NR6A1 FZR1 RAPGEF2 EXD2 TRIP11 EIF1AX ARMCX3 ST6GAL1 MAGI3 RALGAPA2 ERAP1 DHX36 RNF220 RAB11FIP2 ZSCAN22 GIGYF2 GID8 RFFL PPP1R26 MAP3K7 CTNS PRR14L COG3 SIPA1L3 ZNF512B PLEKHA7 DCTN4 SETDB2 ZNF800 VPS26A BAP1 STRN3 RBM12B ERLIN2 TRIM14 CYB5D1 NET1 NCOA2 ZNF629 WDR11 CNOT6L FUBP3 HCFC1 NR3C2 TOP1 GAREM1 MKS1 USP8 ANKRD17 BPTF PKN2 AJM1 ARHGAP12 ZFR RSBN1 ANKIB1 CUL5 CREBBP HERC2 NEK7 MKLN1 ALDH6A1 NCOA6 FASN KDM2A BCL9L ZNF697 RICTOR BLTP1 CCAR2 CHD9 ANKRD46 LRSAM1 ZMIZ1 ATE1 SETD2 ZNF236 KIAA1958 AXIN2 YOD1 POLK GLYR1 ZNF451 CPSF7 PRKACA BCOR UBR2 MED13 AEBP2 MTREX CLTC ZMYND11 SNX9 NLRX1 N4BP1 WNK2 TLK2 LAMP2 RAI1 STOX2 UPF1 RANBP10 PDCD6IP WDR47 ADGRG6 TOPORS POGZ ZNF772 MTM1 HIBCH LARP1 CHD3 PPTC7 NIBAN1 ZNF407 SECISBP2 IFT122 TUBGCP4 NUDT12 NIPBL TJP2 AP5M1 ALG6 ARFGEF3 KIF1C TRAM1 TMOD3 ACAP2 GORASP1 KPNA6 PLEC XPO7 IQGAP2 ZRANB1 ARFGEF2 SCARB2 SLITRK6 DLAT MICAL3 IL33R WAPL SANBR AMMECR1 ATP2C1 MGAT2 ZBTB43 NDUFS1 KIAA1217 FER HELQ CWC22 ABHD13 CMIP TARS1 UBE3A CREBL2 TBC1D5 ARFIP1 ZFYVE9 LMBRD2 ITGA6 NPHP4 AGPS RIPK1 ACP2 ZNF740 SPAG9 TMTC3 GNAI3 KIF3B SNX13 ANKFY1 F2RL1 ZC3H13 CILK1 CSNK1G1 ACBD5 SLC35B4 ARHGEF12 BAG4 DSG2 PPP4R3B SRGAP1 ALKBH5 CHD2 ROCK1 PAFAH1B2 MAP3K9 GABPA DDX17 DSEL KLHL27 ZBTB14 NSF ZNF507 DCPH1 PHC1 PYGO1 LIG3 THSD4 NEK4 CUL3 COG1 TANC1 GSE1 FAM120A GOLGB1 PLRG1 SIK2 EP400 POLE3 HERC4 LURAP1 GSK3B TTC17 SPOP DNAJC10 MBNL2 SAXO6 ARID3B GCC2 L2HGDH SETD1A ZFAND3 UGDH ATMIN OXCT1 APH1B TBCCD1 POLH SMARCAL1 ITFG1 SMC4 AHI1 DST CCP110 TBC1D9B COG6 SGPP2 SP1 TTF1 MAPK1 FAM110C KMT2E ABCA5 AQR SCAF11 SLC25A36 PTPRF USP15 USP34 MLLT6 INTS2 ZC3HAV1 CAND1 TENT4B ICE1 CAMSAP2 SAP130 KCTD2 PIK3C2G THOC2 SLC9A7 BCL2L2 IDH1 EXOC6B ZNF518B SPRY4 PKP4 RNF144B TM9SF2 ATP11B CTDSPL2 PRKCD PIK3C2A RORA KATNAL1 STIM1 AHNAK PARG FOCAD TRAPPC8 CNOT10 LIMD1 LIN54 TMEM87B DZIP3 QKI DHCR24 STON2 CCDC186 SLC2A12 NAA35 RAB22A IP6K1 ACBD3 TBC1D15 RAP1GAP2 ZBTB2 MAP3K13 CGNL1 DMXL1 GTF2A1 FBXL3 KIF3A UNC13B SHOC2 WIPF2 CLIP1 ANKRD52 UBR3 ETV3 DHX9 EML5 C1RL COBLL1 TBCK EXOC4 GOLPH3 KIDINS220 ARHGAP32 THAP6 TMEM127 BRD10 FMR1 DNAJC16 ZBTB22 SEC24A RNF213 GPR107 ZNF609 RIOK1 GGNBP2 WDR44 INSR HIRA SLC7A2 OTUD7B DSP PRP4K SUPT16H MICU3 ARID1A STEAP3 ZC3H4 PTPN1 SMYD4 ZWILCH HOOK3 PTPN12 EPC2 MAGEF1 CAMSAP1 TNRC18 ESCO1 EIF4ENIF1 CTCF AGL IPO11 SIRT1 MPP7 SLMAP C2orf68 JUP CHMP2B PIAS3 FAF2 TBC1D13 ZBTB6 FEM1C KANSL1L GPR146 PPP1R2 SMAD4 DGCR2 SPOPL ERCC6 CHD8 ATP13A3 ZNF2 HERC6 ZNF280D MAP7 HGSNAT RNGTT YTHDC1 UEVLD MAP4K3 ZDHHC21 ING5 EP300 SLC9D1 RAB5A GPRC5B EVI5 RBM33 LRRN2 GLG1 RAD21 PHIP SOS1 FBXO45 RBL2 RALGAPB ELP3 RBM41 PHF21A PBX1 RBM15 TCAIM FMNL2 ATG13 SLC22A15 FBXO3 DPP8 TNKS2 ARHGAP26 MLLT10 COG4 SLC26A7 ITPR2 DHX29 BBS10 KHSRP PDPK1 MYCBP2 FYCO1 STT3B MYO7B PPIP5K2 CNST ASB15 EXOC6 CASP8AP2 AP3B1 ZNF664 ZNF143 EML4 KPNA3 ZBTB7B RAB10 ANK1 SNX27 TMEM209 TAF3 PI4KA PUM2 ZBTB18 N4BP2 SLAIN2 PANK2 NPHP3 CRY1 GAPVD1 KIAA0513 NSD1 HSD17B7 STAT6 MFN2 ATP6V0A2 PDS5B PLPP6 APEX2 VWA8 CNOT1 ZMYM2 UBXN2B ATRX IPO9 CHMP1A CDC42EP1 BACE1 CAAP1 KIF5B TTC14 RCOR1 PEG3 GCC1 HEATR5B CDC42SE1 MAPK9 GNE HACD3 SLC6A14 ARFGEF1 TGFBRAP1 HOOK1 UBE2Z INO80D CFAP91 PBX2 SLC9A8 CEP104 VPS13A SETBP1 GNAQ AFTPH PLCXD2 EIF5 F11R BBS12 AGGF1 LMO7 NCKAP1 DSTYK MUC15 CCDC117 STIM2 ODR4 PRPF40A DHX38 CYFIP1 TRPM7 HECTD1 FITM2 TENT2 VPS13B FCHO2 KLHL11 RNF169 IKBIP CPT1A NFIA SAMD4B TRIM37 PLAA MAPKAPK3 GANAB ZBTB24 KDM1B RNF141 PNPLA8 STK35 SLC12A6 ARB2A RNF121 PPP2R5C ZNF12 PTPN21 FAM220A STK17A ZCCHC2 FBXW11 SYNRG HERC3 ANO6 ARMH3 UNC119B TMEM131 YLPM1 ALG11 ENDOD1 LRRK1 MTMR3 MAVS KLHDC10 ZBTB1 APMAP PRRC2C UBQLN2 RNF111 TMEM181 ETAA1 PUM1

Column: 13058_2023_1705_MOESM7_ESM.xlsx-Table_S6-3-Unnamed_33
Genes (296): LRRIQ1 C7orf57 OBI1 VSTM2B HMGB1 SPDL1 RASAL1 LONP2 MYCL AMDHD1 METTL25 NUP133 QRICH2 MSI1 PLEKHG3 ERBB3 RASGEF1A LRRIQ3 IFIT2 MLF1 ALOX5 SMARCD2 RTN1 PRPSAP1 MMUT CCDC91 PHF11 PROKR2 TP53I11 SLC34A3 LYSET GRAMD2A SLCO2B1 RAB29 ZC4H2 TNIP1 GPR39 RAB38 ARHGEF38 IKZF4 CEP72 C21orf91 CFAP210 MTF2 KBTBD12 TLE2 DEPTOR SLBP BUB1 HNRNPF DOCK11 HAT1 EFHC2 EFHC1 KCNJ13 ZNF558 CISH DNAJC9 CENPQ FAM131B MFSD6L DYRK2 SLC36A2 SLC35A5 RAB39A GEN1 ALS2 POFUT3 ZNF614 MC2R ZRANB3 ERLIN1 SCN1A TAF1A MME NRBF2 SBK1 TMEM200A PTHLH IL27RA MAPK4 CUX2 IL2RA ADD2 COQ2 RBM17 PRIM2 PRR15L PDIA5 FAM149A FAR2 IFIH1 CFAP69 EPCAM IYD STEAP2 FGF14 HSD17B14 ANKDD1A PIP5K1B CPQ ZNF146 PEX26 SPAG6 MLPH ZNF711 TNFSF13B RSPH14 TTC39C BCL10 GNB5 ATP2A3 TBCC GRAMD2B TSPAN15 GLT8D1 TDP1 DHX32 PHACTR2 TFAM GCH1 CSPP1 SCN4A DIDO1 CCNA1 GPR161 ANO3 CMTM6 PCMTD2 SNAPC3 SLC44A4 NTNG1 CYB5R4 CEP128 ZNF397 VILL ACOXL BHMT2 OPTN BARD1 GAPDHS STARD3NL TRANK1 PATZ1 RGS7 CPAP EXT1 DPP4 TMEM41A CBLN2 SACK1G AREG IFT74 MIPOL1 CEP135 DUSP16 LRR1 C9orf72 TMEM50A RAB19 FHAD1 MCOLN3 CLDND1 LRRC75A FAM107B C1orf159 SAMD9L DMGDH NTM MACIR ACSL5 ESRRB PIK3IP1 TAP1 NXT2 ADM2 HIC2 POLD3 CCDC187 BMF BASP1 IFI44L SPACA1 CLTCL1 SLC37A1 PIK3C3 AURKA DDR1 CRADD RPN1 ANKRA2 VTA1 LURAP1L PTPRD ACVR2B HSDL2 DNALI1 CFAP61 CAPSL FKBP5 KRT20 PPP1R3D DUSP11 SLC38A1 MYB DAZAP2 QSOX2 ETV7 SFMBT2 POGK IRAK1BP1 IL15RA IVNS1ABP RALGPS2 ARRDC4 MIS18BP1 CCDC80 TRAF2 ANXA3 FASTKD3 GRB7 TULP3 LIPT1 TRMT10B HEPACAM2 MOCS3 YPEL1 ROPN1L SASS6 CRIP2 MNS1 SERTM1 NABP1 RIMS2 SDK2 DNAAF2 CDKN2AIP RGL3 CDC5L TASP1 ODAD3 ABRAXAS2 SLC37A3 MOB3B SNAP25 TRIM36 LRCOL1 IFT57 PDP1 NSUN7 LRRC2 TMPRSS2 ZNF706 SLC37A4 AGPAT4 CHAC2 MRPS9 SLAIN1 NEIL2 NALCN NIPAL2 FGF1 NUP107 RAPGEF5 MMP21 IRS1 LIN9 RNF8 SLC25A12 RELT RIMBP2 RSAD2 COL18A1 IGSF10 DNAL4 RAB17 LDLRAD3 CCDC181 TMEM252 MANSC4 TDRD3 ZFYVE27 LRRC42 GPR160 MRPL4 TBX1 FSTL4 IER5 CHEK1 LPAR6 KIF20B MAT1A BPNT1 GCGR KDF1 CASP8

Column: 13058_2023_1705_MOESM7_ESM.xlsx-Table_S6-3-Unnamed_34
Genes (2042): SEMA4F SMARCAD1 TNRC6A AZIN1 MTURN HSPH1 PLXNB1 POLR2M PVR ZNF235 SLC25A16 CYLD SYNJ1 TSC1 ELK4 CAB39L STRADA SERPINB9 PLAGL2 TOX4 ZBTB46 KCNJ11 CNOT4 G3BP2 DENND10 RRP15 VMA12 MAT2A WDR48 MTR SREK1 TRIP12 ABL1 PEX11B ABCB8 RAP2C MAT2B EGFR DHRS7B MMS22L RLIG1 GSPT1 CECR2 HAUS2 EOGT WWP1 ATP2B4 SNTB1 DCAF10 UPF3A ARL10 FRS2 ZNF326 AKAP11 ZNF425 GPR180 WDR19 ZKSCAN5 TUBGCP6 UBA2 IRAK3 MEF2A MYPN ARGLU1 PRKAG2 SEC22C FOXK1 TAF13 SLC11A2 NEDD4 CBL DNAH10 ADRB1 FBXL4 CNOT2 MTSS1 CDS2 GLCE URI1 WDR82 PRKAA2 GAN GPATCH1 SSH2 VEZT ADNP2 PHF12 EAF1 SLC6A15 TADA1 SLC4A5 CCDC171 FAM161A PRKAR2A DGKI ZCCHC8 ZKSCAN2 UGT8 CEP19 HMGA1 TPRA1 ADHFE1 MLEC TSLIG2 POC1B INTS10 NCAPD3 STRBP TOP3B KIF2C PHTF1 TGFBR1 USP7 ZNF341 STARD7 CTNNA1 NEU3 VANGL1 CEP120 USP30 LETMD1 TTC21B CDK5R1 BTBD1 PPP2R3A PLXDC2 TAF4B RASAL2 MTDH RAPGEF1 CDCA2 TRIM68 FHDC1 MACO1 NIBAN2 BAZ1B EFCAB6 IL31RA EEIG2 TCF12 CRCP HKDC1 DOP1A TBC1D9 ENPEP EXTL3 SC5D ST3GAL5 AMMECR1L AIDA CSTF2 NFX1 NOC3L ZNF200 ZNF572 ZNF496 CARM1 MMS19 TPBG TAF5 ADPRH TBC1D19 MARS2 SUN1 CDC50A CFTR PHLPP2 G3BP1 PARN ITPRIPL2 FAM76B ZNF527 NUP62 TBP RFX7 SPICE1 ATP6AP2 ANO1 BRD4 RNF6 NSDHL PLLP RUSF1 P2RY2 TMEM185A DENND4B APPBP2 ERC1 LSM14B RIT1 YME1L1 LHFPL2 CARD10 NINL IPO5 DCAF7 PCNT PRPF8 API5 MID2 SLC30A5 NPC1 BLTP3A DOCK3 RBM14 LATS2 GALNT2 TSGA10 CYB561D1 CLINT1 DHX15 ACVR1 AAGAB GRHL1 SORBS2 TNFRSF11A EMP1 TIGD1 CHST14 PGAP1 CYP2U1 PIGK TET2 STEEP1 YIPF6 KMT2D RNF138 ECHDC1 KIF1A EPRS1 SMAP1 MLXIP ABCE1 RAB11FIP4 MGAT5 AGBL2 MED19 NMT1 SLC4A7 TXNIP ZNF620 C3AR1 DIAPH2 L3HYPDH HAVCR2 NBEAL1 BAZ1A QRSL1 BEND7 ZNF280C PIAS2 EXTL2 FIRRM DHX40 RP2 METTL4 HGH1 TC2N HNRNPA0 ATPAF1 ZER1 ELK1 RNF19A C5orf22 MTFR1L TMTC2 ABHD18 CTTNBP2NL UBXN7 ATXN7L3 B4GALT5 AKAP10 S100PBP MTO1 MCTP2 SV2C BMPR2 ADCY7 C2CD3 UBE4B ANK3 CRACD STK4 PCYT1A KCTD5 ZKSCAN1 ARMC3 PRPF39 TSEN2 ZNF76 SHPRH PRRC2B VPS13C CHFR ARNT2 MVB12B CDK14 DICER1 XPA TRIM27 SCN7A GUF1 ECT2 CPSF2 ZNF770 KIAA1328 NPR1 SEPHS1 FANCM PTPRJ ENGASE TOR4A ARL5A RDH11 YARS2 TSC22D2 SNX25 LRRC40 HNF4G KLF12 GPRASP2 BRF2 EFTUD2 WIPI2 ZNF667 FRMD4A TIGD5 ZNF791 SLC35E1 HIVEP1 TRIO BBS4 MRPL49 PLAG1 RBM45 TMEM245 PLAGL1 DCLK1 PROSER1 TTC13 CHAMP1 RCN2 EXOC5 PTP4A2 FBXW8 CARNMT1 TNPO3 MCCC2 SEC61A2 WBP1L PTPN4 TTLL7 PPP4R3A SNX30 SP2 MYBL1 RAB12 MPHOSPH10 OCRL SH3GL2 EMC10 TNFSF15 GGCX ZFP30 SHANK2 DIAPH1 HNRNPH3 KBTBD4 CEP97 OSBPL9 SLC38A4 VIRMA TMX3 BRIP1 KDM2B ZNF260 P2RX1 SLC39A6 RAD54L2 PEX7 SETD1B ATXN7L3B NEMP1 SLC49A4 EIF2AK1 ATP6V0A1 NAIF1 NKAP CREBRF PARP14 MBLAC2 CYP7B1 TPP1 SCAF8 ALPK1 CSNK1G3 TP53INP2 SLC38A9 SLC19A2 GALNT7 TEX15 C17orf75 TBC1D14 ZNF16 KIF1B CSTPP1 GNB4 GNS ERO1B USP24 SLC38A12 RNF150 SPRYD3 KHNYN IST1 RNF41 PACRGL SYNJ2BP DGKE DNM1L PHF6 ORC4 XCR1 TGIF2 NIP7 RBM22 PPHLN1 SLC36A1 MBD1 NOSTRIN SYS1 BRPF1 KBTBD3 ASPNAT RNF125 DARS2 PAPPA ABCA3 FASTKD5 BMAL1 SESN3 DNAJC18 BAZ2A ARID1B IMPACT RNF146 BTBD10 HSP90AB1 BLTP3B ZC3H12C MED22 DDX18 NPFFR2 DDX55 RAB3GAP1 CAPRIN1 PLXNA4 ERI1 B3GALT6 SMG1 NUP42 SETD5 ZNF189 BRD1 CHP1 DNAJC27 ANKRD13A SOX13 MSL2 DDX20 ZNF398 ATP6V1B2 CNNM3 TXNDC16 FAM168A ARPP19 SACM1L EPS15 ZNF322 KAT7 SRSF1 ARFGAP2 JAK2 AGO1 ZNF280B USP14 FUBP1 FAM13A AMFR ADAMTS15 ZNF529 VPS35L CCDC93 TASOR2 ZNF391 EMSY KHDRBS1 TMT1A ZBED4 PUS7L ZFC3H1 CCND2 KPNA1 TTLL6 AZI2 DNTTIP2 ZNF318 USP31 SF3B1 CLIP4 HUWE1 KCNB1 NR2C2 GANC CCNT2 WDR33 CHAF1B SCAF4 MBTD1 GPATCH2L ZNF613 PTBP3 LYPLA1 ELP4 OSBPL11 AMER1 SLC7A1 CCDC88C E2F5 PHF20L1 CYFIP2 GTPBP1 PPP2R1B USP49 SMAD5 NCBP3 DSCC1 PCMTD1 PSME3 TMX4 RIC1 DDHD1 RRM2B TRIM25 KMT2A ABCG1 SEC31B HMMR APBB1 ARHGAP1 ZNF317 PHKB AAK1 SLC41A1 BNIP2 TTC9C MALT1 TLR4 RGL1 ZBED8 STIL WDR7 WNT9A CCAR1 YTHDF1 TTI2 PARD6B RNF185 GDAP2 CBFA2T2 SMARCC1 RAB23 ST3GAL1 ARVCF SLC7A6OS XPO5 HPS3 HCFC2 RAB31 BIN3 SMAP2 LANCL3 BCLAF1 LRP6 ABCC1 PPP2R2B MAN1A1 RNPS1 PHF20 RABL3 R3HCC1L DAPP1 ZNF606 PTBP1 NAA30 SSR1 CCDC82 CMTM4 MSH6 LEMD3 IL7R ITIH2 NOTCH2 MOB1A CAMKK2 ME2 PTCH1 ACTR2 SCAMP5 HMGN4 RBM15B TGS1 SYTL4 ADGRL2 TAOK3 BLZF1 WDR75 PPM1F NUCLEOLIN UTP18 NCOA7 PRKX ZDHHC13 BCLAF3 ATP9A UBASH3B FANCD2 NCOR1 LRIT3 RECQL SEPSECS CCDC148 RPRD1A SETD3 AKAP13 SLC5A7 TMED10 MED20 FXR1 ITPRIPL1 MOB3C OAS3 CBX1 SRRD USP6NL BCL2L11 TAF9B RBMS1 MIER1 MTRR LIG4 NUFIP2 DET1 ZBTB44 FOXO3 MIOS CYP20A1 OXR1 PXK NCK1 FKTN ZSCAN29 GMCL1 PLEKHM3 SGSM1 ITGB8 PNPO USPL1 KLHL12 APAF1 FGD4 SUCLG2 PTPN2 FBXW12 KLHL2 GTF3C6 ARHGEF37 HNRNPLL SMARCD1 PRKD3 ATP2B1 SOWAHA DPF2 EPB41L5 NEK11 VPS54 PTCD3 HYCC2 GPC5 USP22 STRIP1 SUDS3 ZNF554 TUBGCP5 PPP1R15B HECTD2 WLS HOXC5 MAPK8 KANSL1 PRXL2C MPHOSPH9 SLC15A4 ANKRD34B ADAMTS9 MKKS TERF2 RASSF2 TRAK1 ZNF875 SEL1L MCU TMEM150C RAB7A CDC14A MXI1 NME7 CEBPZ VAPA NUCKS1 RASA2 SARM1 EMC1 IL12B EPB41 NFKB1 ZMYM4 ANKRD28 MAPK1IP1L APH1A MSL3 MDH1B HECA RAB33B TUT7 SSH1 GNA12 PPP1R9A EIF4G2 MOB1B RFX5 RYBP LPAR5 CREBZF HDAC2 GCFC2 ZBTB33 TBL2 ZNF292 CEP162 SAAL1 SNPH VOPP1 NCOA3 ZBTB7A ANGEL1 ARL13B CCDC6 OVOL1 SLC23A2 SMCR8 ROCK2 CLCC1 PALB2 GPR137C UBL3 HIPK2 ASCC1 DUSP18 ERCC8 COPS3 PSD3 ADRA2B KLHL21 FLRT3 IGSF9B TMEM38B SREBF2 FGF12 CCPG1 DYNC2H1 CMTR2 CWC25 SOX4 CACNA1E SURF4 TMED5 ATP2A2 PIEZO1 KLF10 IL9R POU2F1 SYNPO2 FMO3 HEATR1 HEATR6 ZMAT3 ATL3 PRKAR2B CNTNAP4 NUB1 DBT PRKAA1 L3MBTL3 MRS2 ZMYM6 NAA15 SLC16A2 MAPK6 KIF14 SOCS2 ITGA2 HAUS5 JRKL SLC26A2 ZBTB34 GLE1 MGAT1 RNF2 KPNB1 RALGPS1 CHN2 WASF2 CNOT11 ST8SIA5 ATAD2 DDX59 ABCD3 NFYA MRM1 WDR5B EDNRB GPRASP3 PLEKHG1 YTHDF2 AGPAT5 SNIP1 DUSP3 DTX4 NRAS C6orf120 TLR10 CRK SUN2 BAHCC1 ITFG2 GPR157 CBLN3 WNK1 CCDC43 PTK2 PPIP5K1 KLHL26 UBN2 SRD5A1 TCP11L1 CDADC1 PPM1D FAM169A PLEKHA5 UBQLN1 FNBP4 AHCYL2 LDB1 COPB1 ST7L CHMP7 STK38 SMU1 FANCI ATP10D FAM168B ATP7A USP25 ZNF792 GABPB1 COPG2 ZC3H14 PTAR1 SF3B3 HTT PUDP M6PR RPH3AL CDK7 TIMELESS HERC1 ZNHIT6 RAB11FIP1 GRHL3 ASPM TOR1B GEMIN5 KPNA4 TSLIG3B IFTAP MYO9B C6orf89 AGBL3 CAST LPCAT1 NFAT5 TTBK2 PAK2 ZDHHC24 DORIP1 CRTC3 SERAC1 TMEM117 RAPH1 C5orf24 FBXO21 MEGF8 BICD1 ALCAM TPM1 RESF1 PSMF1 LRCH1 RBM12 CCNK KBTBD8 EIF2S1 SLC12A2 DNAAF9 RGS13 DLG5 SPAST DTL AFF4 SLC25A38 TCF20 WBP2 VAV2 ZMYM1 MADD FHIP2A ZCCHC10 PANK3 CSGALNACT2 RAD23B ENTPD7 C4orf36 TJP1 PKNOX1 SNX29 FGF13 NUP43 TANGO6 GK5 RBBP9 ANXA7 PSAP ZNF395 PRELID3B ST6GALNAC6 MEX3C VPS35 HAUS6 UBR4 BRPF3 RPS6KA6 DCP1A CEP295 LYSMD3 NUMB SLC36A4 HMCN1 DPH1 MTX3 ATM NUP155 SCN9A TMED8 LBH RRM1 PPP1R8 NIF3L1 TCP11L2 ZNRF3 RBBP4 WDHD1 COP1 AKAP12 RBKS CELSR3 INSYN2A HDAC4 RPP30 PHF8 CUL2 ZBTB5 NEK9 SLC30A6 DYNLT2 MED12 PHLPP1 NAPG COL4A5 RNF34 PEX11A TWSG1 IFT56 TARDBP CCDC71 POGLUT1 FBXO33 WDR70 SCOC NNT RORC RIMS3 SLC9A1 APCDD1 QRICH1 GATAD2B RNFT1 RRN3 AMACR HRH1 ZC3H12D HARBI1 PXDNL CDK19 BCL2L13 HAPSTR1 GOLM2 ELP2 OAS2 CHD4 ANO5 ZBTB35 HMBOX1 CGAS SGTB UBAP2 EIF2A ZFP3 NDEL1 CHSY1 KLHL32 CLASP2 RNF115 GALNT11 SMARCC2 FNBP1L AQP9 COL17A1 LZIC GABPB2 CIPC SMG7 CDC42EP4 PITPNC1 POGLUT2 RNF214 SLF2 RDX HELB VPS4B XRCC5 MOV10 CSDE1 CNEP1R1 MYO1F ZYG11B GPATCH2 RHOBTB2 P2RY13 MRFAP1 ABCA1 FAM241A LTN1 KIAA0040 TTYH3 IL22RA1 RABIF WDFY1 FMO5 DDX21 AGO2 SLC35D1 RERE FBXO25 ZUP1 ZNF81 SLC30A7 TMEM185B SPIN1 RCHY1 ZNF436 MCL1 FIGN USP45 RUFY2 RNF26 TPCN1 XRN2 UBAC2 MRTFB MARVELD2 ANGEL2 ATP9B KTN1 DMTF1 LRRC28 PGPEP1 AGFG1 PLXND1 RNASEL EXOC8 XPR1 LLGL1 PWP1 RBMS2 GPSM1 LMBR1L FNDC3B PRDM10 PPP2R2D CGRRF1 OPHN1 DNMT3B HSP90AA1 SAV1 AREL1 PEX13 SNX18 DCUN1D1 POFUT4 KDM7A TTLL12 TDRP RAD54L ING3 WIPI1 FBXL14 ZNF22 KNOP1 TPP2 RFX1 MYO9A PPME1 NAMPT VPS13D HELZ2 SMNDC1 PAXBP1 ARMC8 CLMN PRMT5 PRKAB2 MKRN2 EDEM1 SPTLC2 AKAP1 PAQR3 FANCB LRIG1 CBFB USP36 ITPRID1 PTPN3 FGD6 PROX1 FAR1 INTS7 CIAO1 LYST BRD7 KHDC4 CREB3L2 VCL ULK4 CCR2 DUSP14 LAMC2 ZBTB10 NSL1 PCGF3 ANKRD13C TP53INP1 ZCWPW2 ATF6 POLR3C PRKCA ATXN7L1 ZBTB16 ANKRD44 KRAS NPLOC4 MFAP3 SLC6A6 DESI1 TMEM167B CDH6 CSNK1D ADAT1 UBA6 INO80 IQCK ZNF283 TRRAP BTG2 TLR1 PSEN1 STK24 TUT4 KATNBL1 ICE2 TTC23L THUMPD1 FBXO32 C4orf46 DEK NUDT15 NUP54 MTBP FAM199X CIP2A CASP2 NRDE2 RTTN TAOK1 RNF168 MDN1 SLC25A46 PHF14 PTPRT IRF2 NSUN3 LRRC8B VPS37C DOT1L USP3 PDP2 CEP85 MARK1 MLST8 DENND6A INPP5K BCAS3 REV3L CRAMP1 TET3 CPSF6 DIP2C SSBP2 AGO4 STXBP4 SEMA4C ACTR5 CCDC15 PGGT1B ZNF304 LARP4 SPG11 SPN ICA1L USP39 IGF1R SWT1 HIVEP2 SNX2 ZZZ3 CCKBR MPPE1 RARS1 CYP2J2 CLASP1 CAMK4 TRAK2 SNTB2 SIAE LRPPRC MAP2K4 DGCR8 PELI2 USP42 FBXL22 UBE4A DYNC1I2 LRRC8A RNF32 ECPAS PRKG2 CDC14B DNMT3A DEGS2 FANCC TNFAIP1 ACVR2A SPRTN EIF4H VWDE SAMHD1 CCNE2 KIAA0586 ARMC1 IQSEC2 RIF1 ABHD4 CENPC SFXN5 MAFK SMCHD1 FBXO30 ZNF793 ACSL1 PRMT6 STAM CSE1L CCDC126 EPB41L4B CPSF3 PARPBP HAS3 ZNF655 P2RX7 SLC35A3 CHPT1 ETNK1 ACTL6A ABI1 CDKN1B ZNF367 TP53BP2 ABI2 ZNF24 RAB39B DARS1 TEX10 MFSD1 THAP5 PPWD1 FAM81A NPNT HNRNPA2B1 BACH2 RBM23 USP12 TMEM150A LMAN1 SCN8A LZTR1 PPP1R12A GRAMD4 EXOC1 PRDM4 GTF2E1 RINT1 ATXN2 IKZF1 CCDC120 PTGFRN RNF139 LPIN2 TET1 TMEM33 DCTN5 ZBTB45 RHBDD1 FAM13B RIC8B PTPRK BAG5 TLR6 URB2 LMAN2 ZNF180 ELP1 ZDHHC7 ZNF404 NFATC3 JADE1 HNRNPH2 IPO7 PHF21B FPGT RPA2 PPAT LARP1B IL17RD PCGF6 REST FERMT1 TMLHE DIXDC1 XPO4 PRPSAP2 NSMAF WDR26 NAA25 HNRNPA3 DDX5 ANKRD13B NEDD4L SLIT2 BTAF1 HNRNPU SYNJ2 ABHD15 HEATR5A METTL14 MAP3K2 CEP76 SPTY2D1 SRBD1 GFM1 CDCA4 SLC67A2 ZBED6 ZFP37 CGGBP1 SMC2 JAK1 DHX35 DDI2 TDG CBX7 CNNM4 SVIL IFNE KIF2A RO60 NCAPG ATP8A2 LONRF2 CLDN12 CENPE SLK BRCA1 USF3 PSMD12 CEP68 ADAMTS16 CCNT1 SYNE2 RNF4 COPS2 ALOXE3 FAM151B SNX19 POLR2B UNG B3GALNT2 OXTR BRAF GPR173 MDC1 DDHD2 ABL2 PAIP2B POMK RAD1 SAP30L GTF3C2 SBNO1 UHMK1 PEX1 NUP160 PLEKHA8 THAP1 ANKS1A GPR63 SEC23IP SRMS ZNF449 MAST4 FARP2 SEC22A FCHSD2 HES4 SDE2 TRIM32 TMEM192 CHCHD4 CYRIA RNPC3 IMPA1 ATG16L1 HDAC1 PHKA1 BIRC6 GATAD1 CASZ1 SEMA4G PEBP1 TRAF3 MCOLN1 CFAP97 UBE2H RPAP3 KDM1A MAK LRP5 PTBP2 PDZD8 APBB2 KLHL31 CACUL1 PPP1CC ACVR1B USP38 ZNF648 HNRNPR SLC44A1 GPALPP1 TRAM2 KREMEN1 DDB1 ENTPD4 TRAF1 SFT2D2 ZNF3 YTHDF3 MAPK14 NUP205 SMAD2 NMD3 SYP FAT1 AVL9 ZNF211 DGKH CX3CR1 CALCOCO2 PNMA1 UNC5D DDX24 UTP20 ATG9A FAXDC2 NOLC1 CYRIB JHY ZNF277 ZNF410 HELZ TMEM260 SSBP3 LAMA3 SLF1 CRTAP NAPEPLD SENP5 VAMP7 RAC1 HSF2 GPR31 STRIP2 DNAL1 DIP2B EIF3J ERCC6L2 SIKE1 KCTD20 CMTM7 KLHL20 ACO1 TRAPPC13 GAB1 ULK1 GPBP1 ITGA9 AAR2 ARIH1 CEP57 ASPH IWS1 SPATA6 PTPRZ1 ANKRD11 CEP85L PKDREJ INTS5 SCAPER GOSR1 TRAPPC11 PCYOX1 RANBP17 C18orf54 WDR3 ARHGAP42 TAPBPL DENND4A MBTPS2 EXOC2 PPP4R4 PKP2 TRIM35 RHOF BRD8 MGA NFXL1 THADA ZFYVE16 TRAF5 ORC2 INVS CALCOCO1 RC3H1 ZNF782 NUDT13 YWHAG UBIAD1 TNPO1 AASDHPPT SAPCD2 KLHL7 ATL1 ZSCAN25 CCNC MTCL2 CCDC138 ENOX2 CARF TTC33 TP53BP1 ZNF550 GXYLT1 PLEKHH2 MYH10 LDAF1 ARL14EP ZNF852 FAABTP IRAK4 JMY CERS5 UPRT ACAD8 NUBPL MTMR12 STT3A PIK3CB ASB1 TNFSF10 KIF16B ZNF446 NARS1 ELAC1 GAS2L3 AHCTF1 ITGB6 PRDM5 SYNCRIP GALC OTUD6B ABHD17B NPAT CPNE3 EPN2 POLR3F HPS5 DCP2 ZNF10 SPG7 CENPI GLB1L2 RPGRIP1L DDX3X GNA13 SH3PXD2A ATF1 WBP11 ATP11C TOM1L1 MDM4 ADAM17 LMBR1 FMN1 IQUB ZNF383 USP27X C2orf69 YES1 DCX HLTF EFR3B PPIL2 KIF3C CCNJ PPP2CB ZNF638 ARIH2 PRRG1 PTPN11 ACTR3 STXBP5 CEP170B DYNLL2 TBC1D23 DLG1 NPAS2 ZNF623 DDX42 ZKSCAN8 SYT1 GNB1 WARS1 USP28 MAP4K4 KCTD3 SLC7A8 WDR43 HP1BP3 MRPL10 CERS6 STK10 PRKDC MAP1A AP4E1 SNAP23 IL13RA1 MANSC1 ZNF35 KIF27 BLTP2 TP63 UTP15 ANKRD40 ZFP62 TYK2 C3orf70 MYSM1 GOLGA7B FAM219A TEAD1 MBD4 EDC3 ZMYM3 NADK NIPAL3 RNF207 TNPO2 KIF21B ANKRD45 TSTD2 TRMT1L TGOLN2 RYR2 ZFHX2 CCNYL1 LUZP1 NGFR UGT2A1 VAMP4 THG1L BCR ELF2 GIN1 OSBP RANBP3L ZSWIM4 FOXJ2 MBD5 DNAJC11 STX7 NUP50 TXNL4B PI15 MTF1 KCNH1 AASDH EIF3A NF1 AK7 CRIM1 ADAM28 TSNARE1 VWA7 ZRANB2 VIPAS39 PLPP3 EFNB2 CEP164 PDCL SIAH1 SERBP1 KDM5B MYEF2 ADNP LRGUK TXLNG ZXDC URB1 PEX5 YEATS2 KIF24 TMEM248 STK17B UBE2Q2 TMX1 RAD18 AP3M1 NFATC2IP COMMD1 CMTR1 MTMR6 CCDC69 VPS41 CLOCK MORC3 ZFP90 HS3ST5 GIGYF1 MAU2 KLHL24 DENND5B FNIP1 PPP1CB SRPK2 ARK2C ZFP1 USP16 SEMA6D KLF7 TM7SF3 LRP10 GMEB1 BBX ST3GAL4 SZT2 PPP1R12B SETD7 SEC23A TMEM201 MFSD8 IQGAP1 NAA16 VWA2 PIK3C2B RLIM ITGB1 RTN4 SPART YIPF4 MOSPD2 DDX6 YJU2 MACC1 SOCS4 THSD7A ZNF510 ZBTB25 RFWD3 NUP93 UBAP2L PGAP2 FZD6 AGO3 RNF20 LCOR CORO1C ARL8B DNAJB14 OTULINL NOL11 ZNF641 POLDIP3 SIN3B CCDC174 PYGB ORC3 DUSP19 PWWP3B RCBTB1 TNFRSF1B NECAP1 RFX3 FOXO4 VAPB TAF2 DDX28 STRN GPR153 AKT2 ZNF865 FZD3 ERAP2 SEMA3G LRP4 CEBPG SBF2 CNDP1 TMEM144 ZNF516 ITGAX CSTF3 ZBTB40 ZCCHC14 MPZL3 UBE2D1 LIFR PELI1 CTSO USP4 ARNT VEZF1 GAS7 ANAPC4 TBC1D31 LEPROT PIGN SPIN4 LBR RAB4A SNX4 CEP152 ZNF329 GSKIP ZNF790 SLCO5A1 TRAF6 IFNLR1 TUBD1 PHACTR1 SPPL3 POLR3E CRACR2A DIS3L2 CCDC77 CCDC85A PRPS2 SRCIN1 RBBP5 CLDN8 MAP3K3 FER1L6 C3orf38 SPPL2A C2CD2 DCAF17 LZTS1 ZNFX1 PIGH TRIM23 MTHFD1 PITPNM2 UBN1 SERINC5 MAPKBP1 UBTD2 ZC3H8 DCTD IL1RAP LRCH3 UBLCP1 NAA40 NSUN4 HNRNPUL1 TSN HOMER1 SELENOI PCK2 MB21D2 NIN NRBP1 MED9 CDIN1 ESYT2 GPAM RNF14 ZDHHC20 SCARB1 IRF6 ZNF483 CNOT8 DOCK5 PSKH1 BPGM CREB5 FREM2 VASH1 MFAP3L NRARP PPFIBP1 TMEM135 NATD1 ZFP14 LDB2 IKZF2 PDLIM5 PCNA MBTPS1 DENR GRK6 ASH2L LIPH EYA3 RNFT2 SUPT20H SRPK1 DECR2 VPS39 TPCN2 CDKAL1 EIF4EBP2 RCAN3 OSTF1 CDYL2 ZNF618 QTMAN CABYR UBE2J1 THAP9 HIF1AN SERPINB1 TWF1 RAB21 BMS1 ERCC4 ZFYVE1 FLVCR1 MAD2L1BP ZNF282 CENPO LTA4H ZFYVE26 DHX57 KLHL8 METAP2 FBXO11 RBPJ SOCS7 MAN1A2 RTN3 KDM6B ABT1 BFAR PLXNA2 ZC3H10 AMOTL1 KMT2C KBTBD2 MTMR1 STAU1 TIA1 TMEM243 TRIM41 KCNH8

Column: 13058_2023_1705_MOESM7_ESM.xlsx-Table_S6-3-Unnamed_35
Genes (358): RHBDF2 VSIG10 DENND3 DNAAF5 MTMR10 SCD AGTPBP1 MATN3 EVC2 SLC7A5 DDX51 ZNF652 MFAP1 MSX2 RUBCN MTUS2 FAM111B SLC16A6 DCAF6 GCNT2 GIPC2 PMEL KCNN2 PGM5 CD55 FBXO15 CYP4V2 SLC25A30 PIGT ATF2 CEP290 ERRFI1 FUCA2 GATA3 DR1 FOXJ3 IFNGR1 DAAM1 BPNT2 GINM1 ARHGEF26 PACSIN2 CLSTN1 BCAT2 AFF3 NCOA5 SPATA2L ATG14 DNAJC21 SLC4A8 ANPEP OCLN ZNF264 TRPC1 PRKCI FRAS1 SFXN3 PLEKHA2 GDPD1 C2CD5 OSBPL6 PTPN13 JARID2 MTMR4 MBOAT2 MYRIP SGPP1 RNF157 RALBP1 IFT38 GSTCD EGLN1 AKAP9 CHUK KITLG ATAD5 CUL4B DCLRE1A KLHL13 IFI44 MAP1B BCL2 RERG BCHE SARAF IPO8 GRAMD1B CHD1 GALNT13 MN1 WRN ACADSB PCSK5 DYRK1A SPTBN2 PORCN CXorf38 GHR TUSC3 METTL9 EDEM3 DNAJC6 PAPOLG SPRED1 INPP4B ADRB2 ZNF518A GTPBP10 TMEM67 MORN4 TBX3 PRRG4 NRCAM DNMBP BSPRY MYD88 CCDC170 PRMT2IP SLC38A2 TAX1BP1 LRRC1 PSD4 FGFR1 RBM47 CAMKMT PROM2 KYNU IGSF3 BROX REPS2 SLU7 PNRC1 TAB3 RASSF9 ELMO1 NDC1 ZNF354C CDC40 TFAP2B FAAH CNTN3 EZR SMC6 PLA2G4A C9orf85 CASK DNAAF8 CCND1 ANKH TTL POF1B KCND3 TCTN3 CWF19L2 MPPED2 ABCB7 TMEM123 CARHSP1 AKAP5 FBXO22 SAMD8 STAT5B PGR PCF11 SH3TC1 VAV3 DIPK2A CEPT1 CNN3 SDC4 GOLGA7 IGHMBP2 ZNF583 CACHD1 ZNF287 FOXA1 SMC3 E2F7 DIS3 KLHL42 GNAZ ADSS2 WEE1 XK FBXL20 DENND11 ARHGAP20 VCPKMT TBC1D12 ARID4B ZDHHC15 ZNF214 ERBB4 ZSCAN30 TERF1 CNKSR2 ZCCHC7 CDH1 HAUS3 SNX31 SNAP29 GPBP1L1 USP1 TMEM45A SLC25A42 YPEL2 SATB1 ERBB2 MOSPD1 ABAT ANKRD33B DCAF12 DZANK1 KLHL28 NPTXR TTC39B PLEKHA6 SUCO ABCC11 RAB27A NCOA1 CNOT6 BCL7A MICU2 RNF128 WDR35 EFCAB7 BMAL2 LCLAT1 RASEF LMTK2 TCEA1 TIPRL THSD1 PDE11A ADRA1A DAGLA FAM117B ESF1 TCTN1 A2M EPC1 ELOVL5 HID1 ABLIM2 PPCDC RNF216 KCNIP4 C1GALT1C1 ENPP4 ARF6 TMEM128 TIGD4 ABHD3 TMEM59 FAM53C CCDC149 PCDH7 HMGXB4 AP3S2 KLF9 PDE7A RBL1 STK32B IKZF5 VGLL4 MCF2L UPF2 FBXO34 PGBD5 OPN3 FAM149B1 TENT5C SYPL1 ZBTB8A OXSR1 ABCB10 FAM111A JADE2 CERT1 OTUD7A ATP11A TCTN2 B4GALT6 SGPL1 ARMCX5 RASGEF1B EMP2 TGDS ANKEF1 CADM2 P4HTM AP1B1 POLA1 LRRFIP2 PPP3CC VPS36 ELL2 U2SURP KAT6B FAM117A KIF18A RBBP7 HACE1 LINS1 PHACTR4 ESR1 LCORL KCTD17 PHLDB2 SPRED2 FBXW2 GPX3 CHST10 CDK2 TRPS1 TGFB3 ZNF710 TMEM154 JADE3 PLS1 SLC6A7 CHL1 FDFT1 G2E3 ZNF549 SLC16A12 HSD17B4 PDIK1L STC2 ELMOD2 MC5R NCOA4 MAP3K5 KDSR POT1 FECH BAZ2B IRF2BPL NAALADL2 KLKB1 ANKRD50 VPS50 ADAM10 TMEM161B PDE4D RPS6KB1 TIGD6 KLHL15 TPX2 SEMA3C STAT5A AP2A1 STAG2 KIF9 PLK2 C6orf132 ASB7

Column: 13058_2023_1705_MOESM7_ESM.xlsx-Table_S6-4-Unnamed_3
Genes (32): DDI2 ATP7A TBC1D20 BTBD7 MLH3 RHOT1 HIF1AN SCRN3 MECP2 IL13RA1 RBM47 DCTN4 ZNF658 ATP8B1 FBXO25 WDR31 LRBA ATRX KIAA1143 WDR44 ERN1 SPOPL PANK3 GALNT7 MMAA PRMT9 SLC4A8 ZNF436 YTHDC2 RAD50 SCARB2 PAFAH2
